Paper: PMC12688647
Gene lists read by software from the paper's tables and supplementary files (Rummagene). Names were converted to human gene symbols, whatever the organism studied; row order is not kept.

Column: 3637248.f1.xlsx-工作表_1_-_Supplementary_Table_1-Unnamed_1
Genes (121): ANG ANGPT1 ANGPTL4 AREG ATM B2M BMP2 BMP6 C3 CCL1 CCL13 CCL16 CCL2 CCL20 CCL24 CCL26 CCL3 CCL3L1 CCL4 CCL5 CCL7 CCL8 CCN2 CD55 CEBPB CHEK2 CSF1 CSF2 CST4 CTCF CTSB CXCL1 CXCL10 CXCL12 CXCL16 CXCL2 CXCL3 CXCL5 CXCL8 DDR1 DPP4 EDN1 EREG ESM1 EZH2 FGF1 FGF2 FGF7 FOXA1 GATA4 GDF15 H2AJ HAPLN1 HDAC9 HGF HMGB1 HMGB2 HNRNPD ICAM1 IGF1 IGFBP1 IGFBP2 IGFBP3 IGFBP4 IGFBP5 IGFBP6 IGFBP7 IL10 IL13 IL15 IL18 IL1A IL1B IL2 IL32 IL6 IL7 INHA IRAK1 JAK2 KLRK1 KMT2A MACROH2A1 MIF MMP1 MMP10 MMP12 MMP13 MMP2 MMP3 MMP9 MTOR NDP NFKB1 NFKB2 NOTCH1 NOTCH3 NRG1 PAPPA PGF PLAT PLAU PLXNA2 PTPRJ RB1 SEMA3F SERPINE1 SERPINE2 SIRT1 SOX2 SPP1 SPX STAT3 TGFB1 TIMP2 TNF TREX1 VEGFA VEGFC VGF WNT16

Column: 3637248.f2.xlsx-工作表_1_-_Supplementary_Table_2-Supplementary_Table_2
Genes (1307): A2M A2ML1 AADAC AADACL2 ABCA12 ABCB10 ABHD17B ABHD5 ABLIM1 ACAP1 ACAT2 ACER1 ACKR1 ACTA2 ADA ADAM12 ADAM28 ADAMDEC1 ADAMTS1 ADAMTS9 ADAMTSL4 ADH7 AFG3L2 AGO4 AHNAK2 AIM2 AK4 AKAP12 AKIP1 AKNA AKR1B1 AKR1B10 ALAD ALDH1A3 ALDH1L2 ALDH2 ALDH3A2 ALDH3B2 ALOX12B ALOX15B ALOX5 ALOX5AP ALPK2 ALPL ALYREF AMACR AMMECR1 AMPD1 ANK3 ANKRD22 ANKRD29 ANKRD35 ANKRD44 ANKRD6 ANO1 ANXA6 AP1AR AP1S3 APBB1IP APC APLNR APOBEC3G AQP9 ARAP2 ARF6 ARG1 ARHGAP15 ARHGAP25 ARHGAP9 ARHGDIB ARHGEF2 ARHGEF26 ARHGEF28 ARHGEF37 ARID3A ARMCX3 ARRDC4 ARSA ASPM ASPRV1 ASS1 ATF5 ATL2 ATMIN ATP10B ATP10D ATP11B ATP13A4 ATP2A3 ATP6V1C2 ATP7A ATP8B2 ATXN3 B3GNT5 BAG5 BAMBI BANK1 BBIP1 BBOX1 BBS7 BCAT1 BCL11A BCL11B BCL2A1 BCL2L11 BEX5 BHLHE41 BICD2 BIN2 BIRC3 BLM BLOC1S2 BMF BMP6 BMPR1B BNC1 BNIP3 BNIPL BOC BPGM BPIFC BRD7 BSPRY BTG2 BTK BTN3A2 C11orf96 C16orf54 C19orf33 C1QA C1QB C1QC C1S C1orf115 C1orf21 C21orf91 C2orf76 C3 C4A C5AR1 C6orf132 C7orf57 CA12 CA13 CALCRL CALML5 CALU CAMK1D CAMSAP1 CAPNS2 CARD10 CARD8 CASP10 CBFA2T3 CBR3 CCDC69 CCDC88A CCL18 CCL19 CCL3 CCL5 CCNE2 CCPG1 CCR1 CCR2 CCR7 CD14 CD163 CD177 CD180 CD19 CD2 CD200 CD207 CD27 CD300A CD34 CD36 CD37 CD38 CD3D CD48 CD52 CD53 CD69 CD74 CD79A CD79B CD93 CDC42EP3 CDC7 CDCA7 CDCA7L CDH5 CDHR1 CDK14 CDK19 CDK5R1 CDK8 CDKN2B CDS1 CDSN CEACAM1 CEBPG CELSR2 CENPU CEP128 CEP15 CEP76 CEP83 CERCAM CFB CFH CFHR2 CFI CFL2 CHAC1 CHI3L2 CHL1 CHML CHMP4C CHN1 CHPF CHRNA9 CHST11 CHST12 CHST15 CHST2 CIPC CKAP2 CLCA4 CLDN10 CLDN20 CLEC1A CLIP4 CLMP CLN8 CLPTM1L CLPX CMAS CMTM7 CNFN CNKSR3 CNTNAP3 COBL COL15A1 COL17A1 COL21A1 COL4A1 COL4A2 COL4A3 COL4A4 COL4A6 COL6A2 COMMD2 COMP COQ2 CORO1A COTL1 CPEB2 CPNE5 CR2 CREB3L2 CRELD2 CRY1 CSF1R CSF2RB CSF3 CSF3R CSRP2 CST6 CTH CTHRC1 CTNNAL1 CTNNBIP1 CTSH CTSS CTSV CTSZ CTTNBP2 CTTNBP2NL CUX1 CWC27 CWH43 CXCL1 CXCL12 CXCL13 CXCL14 CXCL2 CXCL3 CXCL5 CXCL6 CXCL8 CXCR4 CYBA CYFIP2 CYP11A1 CYP24A1 CYP27C1 CYP2C18 CYP2C9 CYP3A5 CYP4F22 CYP4X1 CYSLTR1 CYTH4 CYTIP DAAM1 DAB2 DAPK1 DAPL1 DBI DCHS1 DCT DDIT4 DDIT4L DDX52 DEFB1 DEGS1 DENND1C DENND2C DENND3 DENND5B DEPDC7 DEPTOR DERL3 DGAT2 DIP2B DLX3 DMKN DNAAF1 DNAJA4 DNAJB9 DNER DOCK2 DOCK8 DOCK9 DOK3 DSC1 DSC2 DSC3 DSG1 DST DUOXA1 DUSP14 DUSP5 DUSP7 DYNLT3 DYRK2 E2F5 E2F8 EAF1 EAF2 EBF1 ECM1 ECSCR EDEM2 EEA1 EFNA5 EFS EGFL6 EGFR EGLN3 EGR1 ELF5 ELMO1 ELOVL2 ELOVL4 ELOVL6 ELOVL7 EMCN EML1 EMP3 ENDOU ENG ENO2 ENPEP ENPP2 ENTPD1 ENTPD5 EPB41L4B EPB41L5 EPCAM EPDR1 EPHA7 EPHX2 EPHX3 EPOR EPPK1 ERBB3 ERC2 EREG ERI2 ERLEC1 ESAM ESF1 ESRP1 ESYT3 ETS1 EVI2A EVI2B EXPH5 F13A1 F2RL1 F3 FABP4 FAHD1 FAIM FAM107B FAM110C FAM117A FAM131A FAM135A FAM162A FAM171A1 FAM177A1 FAM20A FAM20C FAM3B FAM89A FBN1 FBXO28 FBXO3 FBXO45 FCER1A FCER1G FCGR2A FCGR2B FCGR3A FCGR3B FCGRT FCHSD2 FCN1 FCRL3 FCRL5 FCRLA FCRLB FDCSP FERMT3 FETUB FFAR2 FICD FIGNL1 FILIP1L FKBP11 FLG FLG2 FLI1 FLRT3 FMNL1 FMO1 FMOD FNDC1 FNDC3A FNDC3B FOLR2 FOS FOSB FOXN1 FOXP2 FPR1 FRMD4B FRS2 FSTL1 FUCA1 FUT8 FXYD5 FZD10 FZD5 G0S2 GABBR1 GALNT12 GALNT5 GALNT7 GAN GANAB GAS2L1 GATM GBGT1 GBP6 GCA GDA GDF15 GGH GGT6 GHR GID4 GIMAP1-GIMAP5 GIMAP2 GIMAP4 GJA3 GJA5 GJC1 GK5 GLCCI1 GLCE GLDC GLMN GMFG GNAI1 GNG7 GNL2 GNLY GPR15LG GPR160 GPR183 GPR37 GPR65 GPSM2 GPSM3 GPX7 GRAMD1A GRAMD1C GRHL1 GRHL3 GRIP1 GRTP1 GSTA4 GTSF1 GYPC GZMB GZMK HAL HAS2 HAUS6 HBA1 HBB HBD HBG1 HCK HCLS1 HDAC9 HEPH HERC6 HERPUD1 HID1 HINT3 HLA-DMA HLA-DOB HLA-DQA1 HLF HMGCR HMGCS1 HMGN5 HOMER1 HOMER2 HOOK1 HORMAD1 HPGD HS3ST6 HSD11B1 HSD17B11 HSH2D HSP90B1 HSPA13 HSPA14 HSPA2 HSPA4L HSPB8 HTATIP2 HTR3A HYOU1 ICAM1 ICAM2 ICAM3 ID4 IFFO2 IFI27 IFI30 IFIT1 IFNAR2 IFT57 IGDCC4 IGF1R IGF2 IGFBP3 IGFBP4 IGFBP5 IGFL1 IGLL5 IKZF1 IKZF3 IL10RA IL16 IL17RD IL18 IL19 IL1A IL1B IL20RA IL24 IL2RB IL2RG IL32 IL36R IL36RN IL6 IL7 IL7R IMPA2 ING2 INHBA INPP4A INPP5D IPPK IRF4 IRF8 IRX3 IRX4 IRX5 ISCA1 ISG20 ISL1 ISOC1 ITGA4 ITGA5 ITGA7 ITGA8 ITGAL ITGAM ITGAX ITGB2 ITM2C ITPR2 IVL IVNS1ABP JAK3 JAM2 KANK1 KAT2B KCNA3 KCNE3 KCNJ8 KCNK1 KCNMB1 KCNN3 KCNN4 KCTD15 KCTD7 KCTD9 KDELR3 KDM1B KDM3A KDR KIAA0040 KIAA1671 KIF11 KIF13A KIF21A KISS1R KLF12 KLF2 KLF3 KLF4 KLF8 KLHDC7B KLHL21 KLHL6 KLK10 KLK11 KLK7 KLRB1 KMO KPNA4 KRT1 KRT10 KRT15 KRT16 KRT19 KRT2 KRT23 KRT3 KRT76 KRT80 KRTCAP2 KRTDAP KYNU LAMC2 LANCL1 LANCL3 LAPTM5 LAT2 LAX1 LBH LBP LCE1B LCE2B LCE3D LCK LCMT2 LCP1 LCP2 LDB2 LEO1 LGALS1 LGALS7 LGALSL LGR4 LHX6 LILRB1 LIMCH1 LMO7 LONRF1 LOXL2 LPAR3 LPXN LRIG3 LRP4 LRRC1 LRRC57 LSP1 LURAP1L LY6D LY6G6C LY9 LY96 LYAR LYN LYST LYVE1 LYZ LZIC MAF MAL2 MAMDC2 MAML3 MANSC1 MAP2 MAP3K9 MAP4K3 MAP4K5 MAP7 MAPK13 MAPK6 MAPT MARCKSL1 MAST1 MCTP1 MCUR1 ME1 MEF2B MEF2C MEGF9 MEI1 MEIS1 MERTK METTL8 MFHAS1 MFNG MFSD6 MGLL MGP MICALL1 MICB MINK1 MIOS MLANA MLIP MLKL MME MMP1 MMP12 MMP13 MMP14 MMP2 MMP3 MMP7 MMP9 MN1 MNDA MORC4 MPEG1 MPP7 MPPED2 MPZL2 MRPL19 MS4A1 MS4A4A MSH2 MSX2 MTCL1 MTF1 MTHFD2L MTPAP MUC15 MUC4 MYCBP2 MYL9 MYO1F MYO1G MZB1 NAA15 NAE1 NCEH1 NCF1 NCF2 NCF4 NCKAP1L NEBL NEDD9 NEFL NEFM NEMF NES NEU1 NFE2L2 NFIX NGEF NHLH2 NHS NHSL1 NICOL1 NID1 NID2 NIP7 NIPSNAP3A NLRC3 NMNAT2 NMT2 NMU NOAZFP NOD2 NOL4L NR4A1 NR4A2 NRCAM NRIP1 NRTN NSF NSG1 NT5C1B-RDH14 NT5C3A NUDCD2 NUDT12 NUDT15 NUF2 NUP210 NXT2 OCLN ODAM OGFRL1 OGN OIP5 OLFM1 OLFML2B OSBPL1A OSBPL6 OTUD6B OXCT1 P2RX4 P2RX7 P2RY1 P2RY13 P2RY8 PAG1 PAK1IP1 PANK1 PANK3 PANX1 PAPLN PAQR3 PAQR5 PARD6G PARM1 PBDC1 PBK PCDH17 PCDHB14 PCED1B PCSK6 PDCD7 PDCL3 PDE4B PDGFC PDGFD PDGFRB PDIA4 PDK1 PDLIM2 PDZD2 PDZD8 PDZRN4 PECAM1 PER2 PF4 PFKFB2 PFKFB3 PGAP1 PGM2 PGPEP1 PGRMC2 PHAX PHF14 PHLDA1 PHLPP1 PHOSPHO2 PI15 PIGW PIK3AP1 PIK3CG PIK3R3 PIM2 PIP5K1B PIR PITPNM3 PKHD1L1 PKIG PKP1 PKP3 PLA1A PLA2G2D PLA2G3 PLA2G4C PLA2G7 PLA2R1 PLAC8 PLAGL1 PLAT PLCG2 PLD3 PLEKHA1 PLEKHF2 PLEKHO1 PLVAP PLXDC1 PLXDC2 PLXNC1 PLXND1 PNOC POF1B POLE2 POLR3G POU2F3 PPBP PPIG PPM1L PPM1M PPP1R14C PPP1R16B PPP2R2C PPP2R3A PRDX4 PREX1 PRIMA1 PRKCB PRKCQ PRMT3 PROK2 PRPF39 PSORS1C2 PTGDS PTGR1 PTGS2 PTP4A3 PTPN13 PTPN21 PTPN22 PTPN7 PTPRC PTPRCAP PTPRJ PTPRZ1 PUS7 PXDN QPRT RAB25 RAB26 RAB30 RAB38 RAB40C RAB4A RABAC1 RAC2 RAET1E RAI14 RALGAPA1 RAMP2 RAMP3 RAP2A RAPH1 RARB RARRES2 RASAL2 RASAL3 RASEF RASGRP3 RASSF2 RASSF4 RASSF6 RCAN3 RCSD1 RDH10 RDH12 REEP1 RFC5 RGCC RGS1 RGS18 RGS2 RGS20 RGS3 RGS4 RGS5 RHOF RHOH RIMS3 RLIG1 RNASE1 RNASE6 RNASE7 RNASET2 RNF141 RNF166 RNF217 ROBO2 RORA RPF1 RPS6KA5 RPTN RRAGD RRBP1 RRP15 RUNX2 RUNX3 RWDD4 S1PR3 SAA1 SAA2-SAA4 SACK1B SACK1C SACK1G SAMD9 SAMSN1 SASH1 SASH3 SCAMP5 SCD SCNN1G SDF2L1 SDR16C5 SDR9C7 SEC11C SEC14L1 SECISBP2L SEL1L SEL1L3 SELE SELL SELP SELPLG SEMA3C SEMA6D SERINC2 SERINC5 SERPINA1 SERPINB11 SERPINB13 SERPINB5 SERPINB7 SERPINB8 SERPINB9 SERPINH1 SERPINI1 SERTAD4 SETD6 SETD9 SFMBT2 SFRP2 SFRP4 SGMS1 SH2B3 SH2D3C SH3D19 SH3GL3 SH3KBP1 SH3RF2 SH3YL1 SHANK3 SHROOM3 SIDT1 SIPA1L2 SLA SLAMF6 SLAMF7 SLC12A8 SLC13A5 SLC15A1 SLC15A2 SLC16A6 SLC16A7 SLC16A9 SLC17A9 SLC19A2 SLC1A5 SLC22A23 SLC25A43 SLC25A45 SLC27A6 SLC2A10 SLC2A13 SLC2A14 SLC2A3 SLC35F5 SLC38A10 SLC38A5 SLC39A6 SLC39A7 SLC39A8 SLC47A2 SLC7A11 SLC7A7 SLFN11 SLIT2 SLITRK6 SLK SLURP1 SMAP2 SMARCA4 SMPDL3A SMPDL3B SNX16 SOCS3 SOCS6 SOWAHC SOX2 SOX6 SPAG16 SPAG17 SPAG4 SPIN4 SPRR2G SPRYD7 SPTLC3 SRD5A1 SRGN SSR3 SSR4 SSX2IP ST3GAL1 ST6GAL1 ST6GALNAC4 ST8SIA4 STAB1 STAP1 STK17B STK39 STRA6 STX19 STXBP3 STXBP5 SULF1 SYNE1 TACC2 TADA1 TAGAP TAGLN TAPBP TAPBPL TBC1D1 TBC1D10C TBC1D9 TBXAS1 TCEA3 TCIRG1 TDO2 TDP2 TEK TENM2 TET2 TET3 TFAP2A TFAP2C TFDP1 TFPI TGFB3 TGM2 TGM5 TGM7 TGS1 THAP2 THEMIS2 TIAM1 TIE1 TIMP1 TIMP4 TINAGL1 TLR10 TLR8 TLR9 TM4SF18 TMC8 TMEM117 TMEM140 TMEM14A TMEM154 TMEM156 TMEM17 TMEM176A TMEM176B TMEM237 TMEM263 TMEM79 TMOD3 TMPRSS11D TMPRSS2 TNFAIP6 TNFRSF17 TNFRSF19 TNFRSF1B TNFSF13 TNFSF13B TNS3 TOM1L1 TP53INP1 TPM1 TPPP TPPP3 TPRG1 TPST2 TRAM2 TRERF1 TRIB1 TRIM13 TRIM7 TRPS1 TSC22D3 TSPAN11 TSPAN13 TSPAN18 TTC39A TTC39B TTL TUBA4A TUBB2A TUFT1 TUSC3 TXN TXNDC11 TXNDC15 TYRP1 UBE2V2 UBR3 UCHL3 UCP2 UEVLD UGT2B17 UNC13B UNG USP38 USP53 UTP15 VAV1 VAV3 VCAM1 VCAN VCPKMT VLDLR VOPP1 VPS13C VSNL1 VTA1 VWF WAS WDR20 WDR47 WEE1 WFDC1 WFDC5 WFS1 WIPF1 WNK1 WNT2 WNT2B WWTR1 XBP1 XCL1 XDH XG XK YOD1 ZBED6 ZBP1 ZBTB38 ZC3H12D ZDHHC11 ZDHHC13 ZDHHC21 ZFAT ZHX1 ZNF107 ZNF165 ZNF215 ZNF273 ZNF275 ZNF367 ZNF430 ZNF431 ZNF440 ZNF57 ZNF658 ZNF681 ZNF711 ZNF750 ZNF770 ZNF800 ZNF823 ZNRF3

Column: 3637248.f10.xlsx-工作表_1_-_Supplementary_Table_10-Supplementary_Table_10
Genes (26): CEBPA ERG ESR1 ETS2 ETV5 FOXF2 HDAC1 HIF1A ID1 IFI16 MYB NFATC1 NFKB1 NFKBIA PPARG RARA RARG REL RELA SIRT1 SNAI2 SP1 STAT1 STAT3 TWIST1 TWIST2
